Paper: PMC12748969 (part 3 of 3)
Source: Rummagene, which extracts columns of genes from supplementary tables. Genes are given as human symbols even where the study used another organism, and not in the table's order.

Column: 41467_2025_66726_MOESM7_ESM.xlsx-S7d_Full_media_E2_R5020-Unnamed_13
Genes (2065): PACS1 VIM CRAT TNNT2 AMOTL2 KRTDAP MMP16 KCTD2 AHCY KRTAP3-1 GLI4 PAM NECTIN1 ADGRF4 GSN INF2 B3GAT1 EMP1 COL9A3 MAPK10 LIPH ARL8A IGHMBP2 CST3 SMOX ULK1 SULF2 SPECC1 CACNB3 TUBB2B PXN RGS16 HSPB1 SFT2D3 TJAP1 SPATA2 SIX2 GUSB ZBTB7B MDM4 SOAT1 CALCR RHOF FMN1 TFCP2L1 SEC14L1 SPAG17 QSOX1 CYFIP2 PRKCE ITPKC PNPLA7 PRRC1 COX5A EPHA1 CPSF1 LETMD1 ZNF552 PIP LARP4 CLDN9 FOXA1 DNAJA4 ST3GAL4 SYT12 ARVCF OSGIN1 PTPRE ASB2 ALDH3B1 UBE2Q2 KDM3A SPATC1 ECI1 NFIB NIBAN2 NPR3 ENPP2 ID3 NKAIN1 TXNIP SNX13 COMMD5 MLPH DEAF1 TMEM184A CLPSL1 USP31 TBL1X OVOL1 CDKN1A LAMB2 ZNF335 CA12 CASD1 ILF2 COPG1 NAV2 RCL1 SAMD4A HOXC10 BMF HID1 MICAL2 HNRNPD TESK1 KIF26A ALDH3A1 SLC4A11 CAPN9 CDC73 SEC23IP PHLDA3 MTUS1 MITF RHOBTB2 SSH1 ZKSCAN2 PTPN1 SEC16A WWP1 SLC5A11 KRT19 NIPSNAP2 TRIM63 PDE4DIP TACC2 LETM1 CASP7 BMPR1B LRRFIP1 REEP4 EVPL KRT15 STK3 ATOSA MYC CD164 EDN1 TGFB3 CYP27A1 SMIM15 TSEN54 HAAO CTSZ FAM13A ANKRD2 DHX40 IL16 CCDC170 SOCS1 OTOGL CTSE LAMA3 RAB11FIP4 SQSTM1 MUC1 DSTYK RAB5B TMEM167B VGF SEPTIN6 PKD1L2 B3GALNT1 HDAC7 B3GNT6 SPIRE2 CUEDC1 SUSD3 LIN54 ACE MUC5B STOM SMG5 ZNF276 PATZ1 RBBP8NL TMTC2 TRPM7 AP3D1 SFXN5 PARP2 RAI1 BCAM AHNAK2 ARC HBP1 CPPED1 LRP6 LY6D MYPN SAMD11 DCAF7 GRAMD1A GALNT12 PUF60 TBC1D22A NUDT14 TNS3 TJP2 ACAP3 TMEM63C PLA2G15 PAXX GNAL ASB13 VPS37C MFAP4 SLC25A42 GNG10 SP2 LAD1 RGS9 ZNF367 H2AC15 CELF3 CCND1 STC2 INTS2 ST6GALNAC2 GCNT2 HDC SLC35D4 PRXL2A CEP135 PPFIA4 SCAF8 DECR1 ASPSCR1 PSCA ADAMTS12 DHFR2 EDEM1 PKN1 CD9 LDLRAD4 FURIN USP2 IL40 GPER1 HDGF STAMBPL1 IFRD1 ADD3 ATAT1 CEP170B SYT15 NTAN1 NDUFS6 CTDSP1 FRY DTNA KRT8 PLEKHF2 CBFA2T3 P2RY2 CHD3 ZNF775 USF2 SLC45A3 ZNF44 PRR18 TMEM250 ZNF346 CORO2A CIB1 MT1A SLC25A34 TPD52L2 IMPDH1 SIAH2 CDK14 FHAD1 PNKD ADAT3 IST1 ACSS1 RGL2 HNRNPL SPEG TMT1B MMP17 SEMA4C PYROXD2 MICAL1 KLK6 C5 NAPEPLD RGS12 PHACTR4 SPTBN4 SLC10A6 MSMB KCNE3 AKAP13 MB FLVCR2 ZNF623 SH3TC1 LYPD3 ZNF436 SLC4A2 PRKCZ PIP5K1A ZNF3 CARD10 WNT5B INHBB C2CD3 PDE4A TP53INP1 CALML5 RHBDF1 PLAC1 DDAH2 NUP210L GAL3ST2 TTC39A CPNE5 ATP2A3 ADAR ACSL3 CP NR4A3 LDHA DBP SMUG1 BRF1 RASSF3 GFER GMPR GLG1 NR2F6 PTGR1 SMURF2 TRAM2 NADK PIGP GRM4 USP53 CACNG4 RCN1 ATP5MJ ZC3H6 KCNK1 RABGAP1 METRNL ESYT3 GCNT1 NFX1 RARA RAB11A PTTG1IP AKR1C3 SHISA5 UBALD1 IBA57 GRIP2 TRPM2 BFSP1 TGFBI SELENBP1 PEDS1 CCDC200 CAST ZNF579 TBXA2R CIPC ZMIZ1 FNDC3B GALK1 MGP AP1B1 CHD1L ENKUR RBM47 RAB35 PRKRIP1 ZMYM2 RXRA MYORG SACK1E C17orf58 UNKL CLDN24 DGKQ DLG5 TMC8 MED16 UVRAG CLEC16A KCNH2 RPS6KB2 SLC25A36 ADORA2B ITGAV FBXO31 CDK5RAP3 FMO1 CYRIB NHLRC1 SLC19A2 RDH16 BPTF DMXL2 POLR3E ABCB9 CDC42EP4 AJUBA GLDN ST3GAL2 PI4K2A PHF10 TMPRSS13 CLNS1A DUSP9 SLC38A1 C14orf180 EPN3 SS18L1 FOXN4 ATP2C2 FKBP4 RIIAD1 GON4L NEK2 EHD1 CRACR2B CCDC40 WDR81 CLCN4 RAB4A AKAP1 TTC7B KIF22 FOXH1 PRDX3 TARS1 PGS1 HSD11B2 KIT MRPL4 WNK2 MRPL49 HACD3 WEE1 ADAP1 TRAPPC10 RCAN1 AZIN1 KLF10 GPT TPRG1 FRAT2 DUSP6 MBD6 TACO1 RPL37 TBCE ONECUT1 PITPNM2 VWA7 CLSTN3 SLC39A13 GAPDH ATP6AP2 DGKD EEIG1 CACFD1 PLEKHH1 DLX1 ABCC5 KCNG1 ALDOA KIAA0513 LMAN1L TRIM45 SLC3A2 TIMMDC1 HSPA2 PRLR LRRC26 ITGB4 AMZ1 OSGIN2 METTL2A DDB2 GADD45G TMEM120A ANXA9 ACP3 PPP4C ESYT2 STS WDR59 SCARB1 RNF223 CRAMP1 TXNL4B LTBP4 SNRPE SLC33A2 GHRH GNA13 ADGRE2 ZBTB43 WNT16 PPP6R1 LNX2 BLTP3B SEMA4B ALAD GALNT9 DENND3 ITPRIPL2 MBNL2 LIMA1 RHOC CHERP TGM1 FAM43A SH3YL1 CLIC3 GRB7 NUCKS1 OSBPL6 CRIP1 WBP4 WDR31 DDIT4 THAP3 CYP27B1 CASTOR1 PLAGL1 IRF2BP2 H2AC21 MAD1L1 OXR1 BIN2 ALDH3B2 ZFAT MECR MTSS2 PABPC4L SRD5A1 FBXL18 NDUFS3 ZNF251 RASAL1 ANK3 GPRC5C F8 CDHR3 ARHGEF26 C20orf203 BICRAL FST NAV1 RTN4 COLEC12 RHOD ATP9A ARPP19 HELZ2 PTMA FBRSL1 CAP2 EPB41L1 ZFYVE26 MOB2 KLF6 RIPOR3 STRN ADGRD1 SKA2 PPM1H NUMA1 ZNF185 CREB3L1 ATN1 DNMBP DNAJB1 SLC6A19 PDLIM4 MGST2 CCDC88C CYP1A1 ZC3H12A C6orf132 C1orf226 BIRC3 PRPF31 TMPRSS3 ADAT2 PTPRU KRT13 RIN2 VPS51 SLC17A9 SPPL2A GSG1 ZNF750 FGD2 ATP2B4 TMEM170A PRRT3 AGXT GPSM1 MID1IP1 RCAN3 NFKBIA CCDC85C AKT1 SLC41A3 STAT4 AKT2 C5orf24 ZFHX3 RNF224 COX17 ZFAND5 USP7 AP2M1 SPO11 TUBB3 PDXDC1 PUM2 ADCK5 FLOT1 CARMIL3 RBL2 LOC728743 PDZK1 UTRN KYAT1 WDR90 PER2 SPAG4 PTK2 SMPDL3A CFLAR SHTN1 SLC7A8 BLCAP KIF23 ORAI3 VASP KANK1 ATR IER5 NMT1 FIBCD1 TPCN1 SGK3 RILPL1 TBCA MAFK PAPSS2 PTPA MS4A7 PEX11B SUN2 OVOL2 IQCK GARNL3 COX7A2L SEPTIN9 FDPS LPIN1 UGT2B15 ADAMTSL4 DNASE1L2 PROX1 ETV3 SACK1A KRT80 TNFRSF1A ABLIM2 ACBD5 SLC66A1 MFSD2B HSPA4 NFATC4 FAM181A ANO6 PPM1J PKM CIB3 AIF1L CACNA1H KPNA7 LIMCH1 RPRD2 INTS4 ERN2 SHARPIN EHF CDS1 GRAMD2B EBAG9 ZNF687 KDM6B ABCA3 CLK4 CLPSL2 UCP2 SPATA2L ERLN TF C9orf43 INTS3 ZMYND11 NR2F2 TRIM25 ACOT6 WFDC13 GTSF1L CHLSN AHNAK MACROD1 RBM45 EPPK1 HPCAL1 SLC27A2 ADGRG1 IFT43 AQP3 TEAD1 CAPN8 P2RX7 CSRNP1 FASTK PC PRC1 CELSR2 MTMR11 HMOX2 WSB2 DOCK6 SLC13A2 HK1 VPS26C SYT7 CYB5R1 LATS1 KMO TTF2 ELAC1 RABEPK RASAL3 TRIM55 RHBG RARG TMEM164 TAGLN2 SNAI1 FHIP2A HPD PHF19 ASPG ADGRE5 SMARCD2 AP4B1 EFNA1 CLCC1 VWA3B ABHD11 MTA1 PTGS1 STPG1 RASEF TMC1 DUSP2 ZNF782 WNT1 LBHD1 RBM39 NT5C3A KIAA0825 SERPINE1 ADAMTS8 KEAP1 TDRD10 ADIRF CYP3A43 IFT38 PAGR1 CD59 PUS10 MSL3 GPRIN2 TNRC18 AMN1 ADRM1 MAPKAP1 DBN1 PPP1R3B S100P STMN1 MYLK3 EFHD1 ATP8B2 RPS26 KLHDC2 CCNI ACSL1 DMAC2L NCOR1 TMEM134 NAT9 KCNK6 NINJ1 PADI3 NACA DLX3 ELAPOR1 RHOBTB3 LDLRAD1 PREX1 RFESD SH3GLB2 TRIM27 GABRB3 NECTIN2 TDRD9 RAPGEF3 H4C8 TCF25 FBL PDIA5 TMEM185B HIP1R ZDHHC16 KRT7 RHPN2 PHF2 ADSS1 VIPR1 PITPNC1 ARL6IP1 KLRF2 ZNF281 CPT1A TTC39B RGS3 ST3GAL1 ABCA4 SGMS2 ALOXE3 SYK RPS6KL1 TKTL2 ZNF507 FGF13 SERPINA1 TUT1 LOXL4 OSBPL8 EIF2AK3 RAF1 VPS28 DIAPH1 TMEM94 CEBPB CTRB2 ABAT ACKR3 LPIN3 SMAD3 TCL1B ST6GALNAC1 CLTB CNNM3 EPOR ATP6V0A4 PLEKHB2 EIF2B5 AGBL5 CIART CHSY1 TLE3 HDAC11 TNK2 SEL1L ARSG SLC35E1 DRC4 ESR1 SPTSSB SLC39A6 ZNF76 UBE2R2 SPNS2 GADD45GIP1 SNX14 TPM4 CHIT1 FGFBP2 RNF139 DNPEP TMEM9 VEGFC ADISSP APC PIP5KL1 NOL3 VIRMA SALL4 LRSAM1 ENTPD2 MYL12A NBL1 C16orf54 BFAR FOXO3 POU5F1 SLC50A1 HELZ GHRHR COL18A1 PRR15 TBC1D9 GPIHBP1 MED4 WDR74 PDGFB GALNT11 CLIP4 GSE1 FGD3 MXRA8 CARD14 MTHFR MISP SLC25A45 GATA2 SPATS2L APH1A KAT2B WWOX SYNE2 RHBDF2 ZNF710 H2AJ BIN1 NT5C2 TPK1 ZBTB4 PGCKA1 TTC7A PLEKHA7 FBXL16 ART4 PHLPP2 MAPRE2 B4GALT1 ERGIC1 USP9X GNAS FAM222A LRCH4 GALNT6 NELFCD FRS2 STRADA ANXA11 MPP7 GLRX3 AGPS BCL11B MARCHF10 SGK1 TMEM87A GGCT CRKL HPN NEU1 ZC3HAV1 MYOF DHRS12 B4GAT1 INTS1 ADCK1 TRERF1 TFF3 BCAN PKP3 LUC7L2 MEST RAB31 BCL3 HAGH S100A2 TRH TDRD1 MAGI3 GRHL1 DLC1 GASK1B GMEB2 PIAS3 PRSS27 FIS1 PPM1B TP73 DAB2IP LAMA5 PALS1 RDX MRPS25 AGPAT3 NEDD4L COQ8B HOMEZ PARP4 SIGLEC5 CLMB TG NQO1 SDC4 CALHM2 ANKRD28 SLC2A10 PROSER2 SLC51B DDX41 CFAP410 TJP3 ANKRD1 VXN MYOG TECPR1 TFAP2C CLIP1 GOLGA1 ATP6V1G1 BRICD5 ECE1 TNS2 RNF181 OTUD7B CDK3 ACAD9 CTNND2 CALR3 NUDT18 RRM2B TEF YWHAZ MRGPRF SFMBT2 DOP1B GDPD3 GALNT10 ARHGAP35 PRSS41 ZNF853 PHKA2 LEMD3 MRRF HDDC3 CCR3 PLIN3 WDR93 PKIB RPH3AL TRAPPC3L MTMR4 CDC42BPG ADAMTSL5 CYTH3 KCNA3 MRPS14 METRN TIFA SH3TC2 ITPRIP SHC1 SLC25A19 UST ATXN1 SYTL2 KDF1 TCIRG1 ACP5 ZNF148 SYT8 CYP4F3 TMEM229A OSR2 PRR15L PIWIL1 NME1 CEP126 DYNLRB1 TMCC1 ETFA MRFAP1 POMT2 ZDHHC4 E4F1 TJP1 FAM193A TRAF5 NT5DC3 VTCN1 TXNRD1 UVSSA TPRN OSBPL9 IFT25 DDX20 ADAM8 UBL4B EPHB4 DOK7 OBSL1 PLEKHH2 IDH2 LCN12 KMT5C ZSCAN2 SLC16A5 HHIPL1 GSTP1 DHX34 PCYT2 PADI1 SEMA3B DENR TSPAN5 SASH1 ENPP1 ATP2A2 TFF1 EDN3 ANXA6 FTSJ3 BRINP2 RHBDD1 TLE1 EPHB6 H3-3B KRTAP5-10 PTGES DCAF10 DPP3 CGN RAB26 MTMR1 THBS1 SH2D6 HPDL KLHDC4 BANP BCAR3 MYO15B PLIN2 SUCO IKBKG UTP3 LMO7 RECQL4 DENND2D PACSIN3 ZNF341 TSNARE1 CHN2 FUT1 INIP FADS2 TMEM131L C1QTNF6 NBPF10 GOLGA2 TTC16 SLC16A3 HCAR1 PSAPL1 PIK3C2G PDCL3 RAB37 EML1 SLC12A4 RAB10 DDX42 MRPL30 GPT2 EPHB3 SBSPON RIPOR1 POU6F1 ZFPM1 SLC22A25 SLC4A8 C8orf76 VWA1 NRK MARK3 TRAPPC9 LYSMD1 ERBB3 BASP1 CAPNS1 RORC ETNK2 COX16 IL13RA1 UFSP1 CBLC TMEM79 NFKB1 KLC1 TPRA1 AJM1 STPG4 DNASE2B MVB12B MINDY1 ZC2HC1C BCL2L1 EEF1D RHOH RIOK3 ARNT CASKIN2 CDK5 PRR29 DDB1 INSIG1 MOB3C VCAN SLC3A1 DCLK2 S100A16 TBC1D10B S100A10 PLXNB2 CFAP46 KLHL36 PLPP2 ZNF696 RAE1 PIK3R1 ATP1A2 EP400 SETDB1 SLC26A1 MX2 C2CD2 FZD1 SLC7A5 ZNF169 ANO1 LHX4 PGAP6 SLC37A3 ECH1 SMG8 NR5A2 CSRP1 RANBP2 FAM13C GPD1L VPS54 RAB11FIP1 NADSYN1 STRA6 TAOK3 MTA3 CMYA5 LRRC31 ATG9B ESRRA CLTC HERPUD2 EPS8L2 SLC37A1 CD63 GPRC5A MYO1B PTK6 TRIB1 IGSF3 GBA1 DCAF4 TMED8 UQCC2 MTCL2 DIP2C BCL10 PIERCE1 ITIH2 GOT1 N4BP1 MAP2K1 COP1 SLC7A6 ITGB2 IGF1 ZC3H10 FBLN2 SLC5A6 RAB17 PTPN12 BATF MYO10 LTBP3 JUNB STARD10 GTF3C2 HSD17B4 SLC44A4 ZNF263 GPC6 PARD3 PMEPA1 ESRP2 BRAT1 RNPEPL1 CACNG1 STARD13 ATP1A1 STX16 LDB3 RALGDS PCBP2 GRIK4 CCDC86 HSPA5 ARL2 CDK18 KCNIP2 RNF167 LNPEP TTC21A TMEM63A AAAS CA14 POU2F3 NAALADL2 DHCR24 EFCC1 CSPP1 NOL11 FAM3C VRK2 SPMIP10 SLC60A1 SLC35E2B ZNF398 TAF6 IL17C TMBIM6 LLGL2 SYNPO EXOSC4 PLPP6 MIDN CYP2B6 CD55 SCGB1D2 RUNX1 SYDE2 NPAS1 MPI DCUN1D5 TCEA2 KCNK15 MYO1E F2 PRSS8 VANGL1 C5AR2 CCN5 KAT14 SMAGP ZBTB7A ACSS3 CYP1B1 AQP5 INAVA RUSC1 TRMT44 WDFY4 HEBP2 NOP53 EFCAB14 MTFP1 EML6 FUOM FBXO38 TPD52L1 HIF3A AFAP1L2 PABPN1 TM9SF1 ARHGAP1 PPP6R3 PLEK2 UBALD2 PFKFB3 NANP KMT5A JARID2 PBX1 ODAD1 RNF14 CTF1 ABCB8 VASN P2RY6 FRMD4B ARRDC1 TP53I3 DLG3 KAT8 ENTPD6 MVP CST6 ARHGAP40 TSPAN1 TOP6BL BMPR1A HAPLN2 PERP SRSF1 PDZD2 SHCBP1L IL27 SNX33 BAHCC1 SH2B1 ZHX2 RALB BCL9 ATAD2 IMPA2 FAM107B BCR DDX5 CAPN13 ZBTB25 GABPB2 TBKBP1 UBE2V1 PA2G4 TPBG MCRIP2 FAM234B PDCL ZNF444 ARID5B DMRT2 CSAD RETREG1 IKBKE MRC2 PSMD7 SP140L TNFAIP2 CAB39L UQCC4 DEGS2 ARHGEF2 RINT1 ENSA PDE8A MAPK15 C16orf95 HSP90AA1 MAB21L4 RAB40C CLIC4 GRK6 VDAC1 CDH26 NUDT8 CLU HMGN4 THEM4 VEPH1 UNC13D ANXA2 ADGRG6 DTX3L C4orf46 MRTFB EPS8 TRIP13 RAB24 GNB2 NHP2 DVL2 PLEKHS1 MDC1 DBNDD1 MT2A CREB3L4 MUC4 C9orf152 RABGAP1L ANO7 IFNGR1 VWA3A IL24 MTSS1 NFE2L1 PPP4R3A S100A11 ACAD8 DNAJC5B NR0B2 KCTD3 OSBPL10 PLCB4 RASA3 UMODL1 KHNYN AHRR YPEL2 SREBF1 CMTR2 FAM178B MYL12B CYB561 PAQR5 ABLIM1 CYP4F11 DGKZ PRSS22 TRIM29 OSBPL2 PRPS1 IGFBPL1 EIF3E NDRG1 IRF2BPL PKP1 CYP51A1 PHLDA1 JAKMIP3 PATJ STAT6 HERC3 OPA1 OAZ3 GCN1 RGS10 GREB1 ATXN7L1 RNF128 LRRC37A3 TET3 STK11 GOLT1A EVL ZBTB45 TRIM56 TMPRSS2 FGD5 WNT9A COBLL1 SHB ERN1 KIF17 DSP APRT LMNA RADIL ADCY6 EIF4B N4BP3 SOX13 TNFSF15 FREM2 GET1 CCR6 C1QTNF9 MAP7 USP40 SKIL SORBS2 ZNF222 MYO6 RALBP1 F13A1 MICOS10-NBL1 DPEP2 ZNF282 DSTN SLC44A2 ZNF485 TUSC1 HGD AP4E1 CMBL SLC45A4 KRT86 LAMC1 CFAP61 TOR1AIP1 JADE2 PRDM4 TGFBRAP1 TDRKH PRRC2B GLUL MYADM RAPGEFL1 TM4SF4 SCAF11 ANAPC2 SERPINA11 OSBPL7 ZNRF1 PKP2 TARP PNPLA8 APOA1 PRKAR1A KMT2A AGR3 CITED2 CPNE7 BICD2 MYZAP KDM4B RPL8 TAL2 CBLB GPR137 DSG4 TRIT1 ZFAND2A CTBP2 ATP6V0D1 NR4A1 CTSV MESP1 CNGA3 LCP1 GUCA2A OTOF CCDC125 SLC1A5 ENPP3 ATP10A ID1 RNF41 TUBA1B TTI2 BDKRB2 GFUS CLN3 ELF3 SNCG NUDT9 CPLX2 AHCYL1 TGFBR1 UBE2H CRY2 GAPVD1 ZNF764 MRPL41 WDR91 RAD23B SCNN1A CNKSR1 TRA2B MAL2 MBOAT2 KCNK17 MACC1 PIK3R2 PYM1 MRPL42 SLC61A1 ATP1B1 NXNL2 SPTBN2 QTGAL CBX4 GRHL2 CLNK LRRC56 FASN SULT2B1 DDR1 ACSF2 TMEM268 NCK2 HIPK1 TNFRSF10D MAML3 SSH3 MCCC2 PPP1R15B C19orf33 FGFR2 GAPDHS CAND1 EIF1AD B3GNT3 NEFH KALRN REV3L TMEM205 IL38 ZNF219 CD46 MECOM VEZF1 ANKRD35 EVI2A FADS3 FKBP5 NUP42 TLK2 PSD4 AMBP STX3 WASHC4 NDUFAF6 GUCA1A UBR2 AGAP3 IFNAR2 ANP32A ZNF165 YTHDF1 ITFG2 NKIRAS1 LGR6 PKD2 PER1 LSMEM1 PLEC TIPIN FOXJ3 NCOA4 SYBU SLC25A25 RSBN1 BNC1 ACIN1 AVPI1 CTBP1 KRT24 CCND3 CCDC47 PAK4 BIRC5 CSF3 CCN4 SRI ZFX SMIM5 TBC1D22B NRP1 NCAM1 SLCO4A1 RHCG DSN1 IFT122 DAPK1 SPRING1 SEMA4G NBPF15 AHDC1 CORO1C REXO4 BTG1 CAPN11 LIMS1 DGLUCY RAB25 MYLK ENO4 BAALC CERS2 CORO2B PIGZ PTPRF RMND1 SYF2 IL17REL RNF220 DHRS3 VILL SERPIND1 CHPT1 AFF4 OPLAH PNRC1 COMMD2 CLDN25 PLXND1 TFAP4 CCNP TOB1 UBA5 PRKAB2 ISG20 SNX5 PRKCH TEX2 NUAK2 USP8 DYNLT4 CAPN1 PTPRN2 PLCD3 PPFIBP2 ZNF592 ZNF740 SMS MBTPS1 ZSCAN25 KIAA1217 CSNK1A1 SOS1 KSR1 KAT6B SEMA5B KIF21A TPM3 PIK3C2B RBSN LRP10 FFAR2 NEUROG3 VAMP5 NPEPL1 FBXW11 SGCA ST6GALNAC4 DDX10 TDRD5 DAZAP2 OC90 FREY1 KYNU CENPP FLNB IQSEC1 SH2D3C SNED1 ASIC3 BRD3 RANBP17 APOC3 MESP2 PPP1R3D ATP8B3 SERPINA3 GTF2I ACOT7 SHISA9 MED24 CASP2 FBXL6 SMIM10L1 FBP1 ECSIT RABL6 SEC14L2 PLEKHG6 ARHGAP39 ACP6 CACNA1D PMVK ATG7 KRT37 BLOC1S2 ZMYND19 CCDC9B SLC9A2 SLC33A1 MRPS23 ELF1 PLA2G6 CFAP45 ADARB1 SRPK2 SLC20A2 ADIPOQ GSG1L HDGFL3 COG2 SLC19A1 FOXC1 TRAF4 KLLN ZG16B RFTN1 RELT NCOR2 COX14 HNRNPF TBC1D2 PITPNM1 ITPRID2 EIF4A2 F7 TH VSIG10 SEMA3C BAZ2A FOXP1 AKNA RBBP5 MYB PIEZO2 RAPGEF1 CDH18 RXRB ZFP36L1 CDCA5 NEDD9 SGSM2 ADCY5 CRTC2 TRIM46 CRIP2 MTCL1 TXNRD2 MBLAC1 MBOAT1 RERG GTF3A ANKRD11 ABCC11 ZNF785 EFNA5 CHST6 ICOSLG DAAM1 CFAP74 CTDSP2 PCDH1 IGSF9 HILPDA CD58 EMP2 CDC42SE1 SLC7A2 RNF130 GINS2 HYPK ABCC1 NCOA5 HMCES SRMS BAIAP2 GP2 CTNNB1 ATP6V0E1 SLC26A9 MAP4K5 IPPK NMNAT2 LRRFIP2 HSH2D PLCG1 PWWP2B DDX59 CELA2A NBEAL2 SLC9A8 PPARD PLCE1 CAMK2G BCAR1 SMIM35 LTBR CD151 COMMD7 FKBP2 ME1 SYT2 PPP2R5E FOXK2 ITGB5 GAN LRATD2 TRIQK ZNF385A HES1 MIDEAS NR1D1 ATG16L2 EIF3B CHTOP SYNGR1 PTH1R SPG7 RNPS1 CDK4 TK2 LARP1 DNAJC14 CCNC MAP1LC3B2 CHD9 PCNX4 OTUB2 MAP3K5 CCDC57 INTS13 STX6 TPRKB MRPL48 TRIM16 SPOPL CRYBG2 SLC25A24 CLDN4 MRPS31 IER5L SNX8 FOSL2 HSDL2 NFASC PDK4 ZBTB10 UBB CDK5RAP1 SLC39A1 TUBA1C DNAJA2 H4C2 BCOR TBX6 NIPSNAP1 NBPF1 SLC11A2 GPR153 GAMT PLAAT2 UBTF DHX37 TPD52 INPP4B AOPEP ZSWIM6 GAA TTLL11 SET MED15 MAT1A NFE2L2 FXYD3 LRRD1 RRBP1 TMPRSS11F GIPC1 NDST1 ARHGEF10L ATG101 ANKRD34A ACTB LENG1 SLC27A4

Column: 41467_2025_66726_MOESM7_ESM.xlsx-S12f-Fig_3d_Venn_diagram_reveals_the_number_of_genes_enriched_in_OXPHOS_and_other_neurodegenerative_disease_pathways_that_were_overlapping; 41467_2025_66726_MOESM7_ESM.xlsx-S12f-Unnamed_19
Genes (49): COX4I1 ATP5F1A NDUFA13 NDUFV1 NDUFS1 NDUFS7 COX8A NDUFA12 SDHB ATP5MC3 ATP5MC1 SDHC UQCR10 COXFA4 NDUFB9 COX6B2 CYC1 NDUFB5 ATP5F1E UQCRH COX7A2 NDUFS3 ATP5PO UQCRQ COX6C COX5A NDUFA2 NDUFA11 ATP5F1D NDUFV2 NDUFC1 COX7B UQCRFS1 NDUFB11 COX6A2 ATP5PB NDUFA1 SDHD UQCRC2 ATP5F1B UQCRC1 SDHA NDUFA5 NDUFS2 COX7C NDUFB6 ATP5F1C UQCR11 NDUFC2

Column: 41467_2025_66726_MOESM7_ESM.xlsx-S12f-Unnamed_3
Genes (58): COX7A2 ATP5MC3 NDUFA1 ATF4 SLC25A5 CYC1 NDUFB6 COX5A NDUFS1 NDUFB9 ATP5F1C NDUFV2 PSMB5 GPR37 NDUFS2 COX4I1 NDUFB5 ATP5F1E ATP5MC1 NDUFS7 SDHD NDUFA5 NDUFA12 SDHB NDUFA13 UQCRC2 NDUFS3 SLC25A4 NDUFC1 PPIF COXFA4 COX6B2 COX6C UQCRFS1 UQCRQ TUBA1C ATP5F1A COX8A VDAC2 COX7C NDUFV1 NDUFA2 NDUFB11 CYCS NDUFA11 NDUFC2 UQCRC1 SDHA ATP5F1B UQCR11 ATP5F1D UQCRH ATP5PO COX7B COX6A2 ATP5PB UQCR10 SDHC

Column: 41467_2025_66726_MOESM7_ESM.xlsx-S12f-Unnamed_6
Genes (60): COX6A2 ATP5F1C ATP5F1A NDUFS3 C1QA PSMB5 COX7B UQCRC1 COX6B2 NDUFC2 NDUFA13 HSPA8 ATP5F1D NDUFS7 ATF4 UQCR10 COX7C SDHA NDUFB6 NDUFB11 NDUFA11 NDUFA12 CYC1 NDUFA2 NDUFC1 NDUFV1 NDUFA5 PPIF COX4I1 NDUFS1 SLC25A4 SLC25A5 ATP5MC3 ATP5MC1 UQCRC2 COX7A2 UQCR11 ATP5F1B COXFA4 UQCRQ SDHC NDUFS2 ATP5F1E UQCRFS1 C1QB VDAC2 NDUFA1 ATP5PO ATP5PB CYCS COX5A TUBA1C SDHB SDHD UQCRH NDUFV2 NDUFB5 COX8A COX6C NDUFB9

Column: 41467_2025_66726_MOESM7_ESM.xlsx-S12f-Unnamed_9
Genes (64): NDUFA5 SDHB ATP5PO UQCR11 COX4I1 ATP5F1E NDUFB6 COX6A2 NDUFA13 NDUFS1 COX7C ATP5F1B ATP5F1D FZD10 NDUFS7 SDHD NDUFC2 CYCS CYC1 COX6B2 NDUFA12 PPIF UQCRQ NDUFB5 UQCRFS1 SLC25A4 COX8A SDHA NDUFS2 ATP5PB NDUFV1 FZD4 ATF4 SDHC ATP5F1C UQCRC2 ATP5MC1 COX7B NDUFA11 NDUFA1 UQCRC1 NDUFS3 SLC25A5 UQCRH COXFA4 MME ATP5F1A NDUFA2 COX5A NDUFB11 PSMB5 UQCR10 IDE NDUFC1 FZD5 NDUFV2 NDUFB9 VDAC2 WNT3 FZD2 COX6C TUBA1C ATP5MC3 COX7A2

Column: 41467_2025_66726_MOESM7_ESM.xlsx-S12f-Unnamed_12
Genes (58): COXFA4 UQCR11 NDUFB5 COX7B VDAC2 ATP5MC3 CYCS NDUFS1 NDUFA13 NDUFC1 SOD2 ATP5F1D UQCRH UQCR10 NDUFA5 ATP5PB COX4I1 NDUFS3 NDUFA1 NDUFS7 NDUFB9 NDUFC2 NDUFA2 ATP5PO NDUFB11 PSMB5 TUBA1C COX6A2 SDHC SDHD COX6C PPIF ATP5MC1 UQCRC1 NDUFV2 NDUFV1 SLC25A5 SDHA UQCRFS1 COX7A2 UQCRC2 NDUFB6 COX7C SDHB COX5A COX6B2 NDUFA11 ATP5F1A KCNJ10 CYC1 SLC25A4 NDUFA12 ATP5F1E ATP5F1C ATP5F1B NDUFS2 COX8A UQCRQ

Column: 41467_2025_66726_MOESM7_ESM.xlsx-S12f-Unnamed_15
Genes (59): COX4I1 NDUFB5 CYCS NDUFV1 CYC1 COX7A2 COX6B2 COX7C ATP5F1D CHCHD10 ATF4 ATP5F1C PSMB5 NDUFA5 NDUFA13 COX7B UQCRFS1 TOMM40L COX5A NDUFS2 ATP5F1B NDUFC1 UQCRC1 UQCR10 SDHB ATP5PO NDUFA11 UQCRH NEFM NDUFA2 ANG NDUFB6 COX6A2 UQCRQ SDHC ATP5MC3 NEFL COXFA4 NDUFB9 ATP5MC1 SDHD ATP5F1A NDUFS7 TUBA1C COX6C ATP5PB UQCRC2 NDUFA1 SDHA NDUFS1 NDUFV2 NDUFB11 ATP5F1E NDUFA12 COX8A UQCR11 NDUFS3 NEFH NDUFC2

Column: 41467_2025_66726_MOESM7_ESM.xlsx-S15a-Figure_S15a_ERRα_targets_extracted_from_the_ENCODE_dataset
Genes (880): ZFYVE21 CTU1 CWC25 EEF1D ABCA2 TIMM13 NARS1 HCFC1 CYC1 PHF7 ATF4 SBDS RALBP1 TSNAXIP1 ZNF354A UBXN6 JOSD2 ATP6V0C TRAP1 ATP5MF-PTCD1 TMEM208 DCP1A FAM168B MRPL43 STN1 MFSD12 ZNF500 GALE PINK1 ACAT2 SELENOP PCYT2 HES4 HUS1 ING1 GPR3 UBALD1 ZNF276 GPCPD1 MOGAT3 PDCD6 PKP4 ENDOG OGDH USP35 ZFPL1 COX10 NDUFA10 RSL1D1 BPTF SIK1 CCNA2 USP36 PLEKHJ1 RPS19BP1 EFNA4 TMCO4 DLX2 YDJC RANBP1 TUFM BAZ1B RHOG TSEN54 SIX5 PKM FKBP11 DRC8 RNPC3 FAM131A CCNL2 TOLLIP MED4 CBX7 MRPL41 NDUFV1 SDHD STAU1 PSMD11 AGO2 SWI5 RRP15 CDCA3 INKA1 NIPSNAP2 MED9 SMG1 ZNF606 SLC35E1 CYBA SLC25A39 TFEB ESRRA TCIRG1 KLC1 AKT2 DAZAP1 SYCE3 ZNF805 UBE2I IGHMBP2 NUFIP1 ZNF843 KANSL3 MZT2B FAHD2A NOXA1 POLE TMEM222 ISOC2 SUGCT KLHL24 RPS2 DPY19L4 MDH2 RABGEF1 KCTD21 TARS3 DCTPP1 PDE4A COIL SFTPB DPP8 MRPL34 MTERF3 RFX2 FCHO2 TUBA4A EMC10 TRMT2A ENO1 RNF166 CLPP CELA2A BOLA3 ATXN7L2 ZNF768 TRIP4 MSANTD4 TPT1 RBM38 TPI1 PHF20L1 HSPA9 GATB EDC4 NUP210 RAB5C RPL38 NTAN1 LRRC37A3 RSAD1 DIP2A ZNF286A TIMM8B CENPU NADK ZNF787 ZNF763 CCNT2 TYMS FGD6 CCNE1 LMTK2 FANCD2 NSFL1C GPR107 LRFN4 NOM1 PPP2R3B KBTBD2 JRK TSR2 ENKD1 CD99L2 WDR24 YIPF2 MAPK9 KBTBD7 ZZEF1 GUSB ZNF57 SNRNP25 PSMD2 DYNLL1 AKAP8L ARHGAP11B ZNF76 MRPL55 SHLD2 ZNF527 PPTC7 ATP5MG TACC3 NUS1 USP9X DCAF11 EXD3 EIF2D HDAC1 PHF5A UBR4 ARFRP1 FSCN1 SCRIB TATDN1 MRPS7 PFDN4 NUDT16L1 RHOT2 DIABLO TRIM47 ACTN3 RNF113A PFN1 MRTO4 JUNB CYP11A1 GSTM4 ATP5F1B PMS2 EMC8 PGLYRP2 INTS1 CHRAC1 STK11 CDHR2 RBM15B SF3A3 RECQL4 SNAPC5 CS CLTB CDT1 DDOST CX3CL1 UPP1 PPP1R3B GGNBP2 ATP5MF PGAP2 NUP98 SLC33A2 MMAB SAMD4A HNRNPAB ARL6IP4 POR FHAD1 MIEF1 MCL1 TSPAN4 CSF3 NDUFB10 RRP1 MAP2K1 COX5A CCDC148 PRR35 SPAG9 ZNF282 RBM42 TMEM161B EIPR1 GH1 TMEM183A SERINC5 MRPL48 RASGRP2 CIAO3 TMEM11 BAP1 IRF2BP1 SH2B1 TMEM160 EMC4 BAMBI AKAP1 SSC4D NUDT18 NDUFV3 HECA CDK9 ELAVL3 ACO2 PDE8A NPLOC4 MTCH2 SLC35B2 ATF1 SRSF9 ZNF839 TPD52L2 INTS12 NOP16 SDHA DRAP1 FRG1 VCL ATP9B HSD11B2 ANKRD24 GFI1B TOP3B SLC35C1 RNF207 USP19 ALG10 GLRX3 TUBA4B WAS ZNF547 CSNK1G2 RILP WTAP ZNF774 MZB1 CARS1 LONP2 HPS4 CCDC85C SIRT6 ZNF721 VDAC1 APOB CTNNB1 MPV17L2 ATP5MC3 SHARPIN CCDC57 DNAJA1 HAGHL CYB5A NPRL3 NDUFS3 TOR1B PCNT WDR70 SLK PIP5K1C AGMAT MUL1 RPL29 EPS8L2 CBX8 PCBD2 DNAJC27 NUBP2 KLHDC9 ZNF165 MAF1 TYW1 GBA2 TIMM10 RAB8A EXOSC4 NAA20 SYT7 SLC25A6 ZNF579 TGM2 LARP1B TMEM115 ANO8 PPP1R16B PCID2 JUN LCORL RGP1 NUDT22 POMT1 TOMM22 THAP4 ATMIN SF3A2 EME2 TKT TOB2 CLUH KDSR DXO GFUS ADPGK MRPS34 KCTD5 ATG4D EMC1 PAQR4 ATG4B CPSF3 GSK3A CREB3L3 GARIN5A COL9A2 PEX14 PDPK1 ANTKMT LARS1 MLLT10 MFSD11 RCE1 RPS7 CA11 GPALPP1 CEND1 FASN MPC1 ZNF430 CEP43 SIRT5 MEGF8 ZNF581 RPN1 ZNF554 ZC2HC1C VPS37B MPLKIP NDUFB9 RRM1 BIRC5 HADHB HIGD2A HDAC11 LBH B4GALT5 BPHL ZNF211 PIM3 USP42 FBXL15 ZNF487 ZNF837 SLC25A23 TMEM187 GLUD1 PAQR8 KBTBD4 SNX6 PABPC4 RER1 CPSF1 KXD1 ZNF273 ACSS1 CCT4 ZC3HC1 TAPBPL TAOK2 COMTD1 ZNF586 PRDM4 MRPL4 OPLAH SRRM3 SFXN4 DDX51 POLR3K TLE5 PYCR2 MAST3 PIGG MED26 FASTKD1 CHCHD10 METTL9 GTPBP4 NPAS4 BMS1 GSTCD ADI1 MTFP1 ABCF2 FASTKD4 ITPKA TOMM5 HECTD1 CPPED1 ZFP3 PLGRKT YY1AP1 STYXL1 PTPN7 KGD4 MMP23B S1PR4 DGAT1 EIF3G KPTN RELB ISG20L2 ZC3H10 ANKRD9 NDUFA1 MEX3A COPS9 PCSK4 TMEM41A NTHL1 H6PD YWHAE PTDSS1 ZNF561 KMT2C KMT2A CCDC146 DOT1L STARD7 PHB2 DAP3 ZNF70 IL2RB TRAPPC10 GPT ACY1 GIPR ZFP14 TRIAP1 CDCA5 TNFAIP1 SLC2A1 STEAP1 CASKIN2 TPRN MAPK8IP3 GGA3 RNF151 GPR179 FCER2 CLYBL AKIRIN1 ZNF746 RPL8 PPP1R17 PARL TIMCC PHF1 CTSA ATAD3B MRPL21 EMC3 HDDC2 PARP3 NUDT3 RIC8A NUDT8 PSCA H1-10 MAGED1 MTG1 RPS25 COX4I1 CNOT6 FOXK2 COA6 CCNL1 PNKD SIPA1 TMEM167B GAN UQCRC1 ZER1 RNPS1 ANAPC2 RANBP10 KMT2D FBXO31 MCRIP2 LRRC14 TEPSIN ITGB1BP1 RAD1 KMT5A UFSP1 CAPN15 COQ9 ZNF570 SLC39A3 LSM14B CYB5D2 CUL4A PHLDA1 WDR45B NR2F6 TMSB10 MVK TSSC4 MLXIPL HYAL2 ZNF341 BTG1 CYP4V2 MANF PFKP PRSS27 VPS28 ZGPAT TRAPPC4 ABCA3 TIMM50 STX18 NUDT7 UIMC1 COX6C USP1 RBM17 CNOT3 KCNH4 KEAP1 ADPRS PEX10 TMEM185B SMARCD2 BFAR TP53INP2 ODAD1 PRICKLE4 EP400 NLRX1 PPP1CA PPP3CC SLC25A5 CDC25B POLM QTGAL NIPSNAP1 ZBED5 CAPS2 OGDHL PTPA HAGH TTC33 CD8A GNAI2 VPS37D NR3C1 CATSPERG NT5C PPIF ZNF775 MORN1 MST1 GK LETM1 ZNF302 TMEM129 ZNF569 SLC27A1 LCN8 DUS1L ITFG2 VEZT CTU2 CIAPIN1 TYW1B PLEKHG1 DDX39A FASTKD5 FAHD1 TEX22 B4GALT7 CCDC174 MRPL12 EMX1 NDRG3 INTS10 GRSF1 IFT20 ST3GAL2 ATP5ME SGMS1 AFG3L2 DHRS12 PEMT DEPDC5 RALGAPA1 USP5 ZNF44 VPS9D1 CRAT SLX9 CIAO1 PPIA XRCC3 LARS2 BRIX1 KHDRBS3 TTLL11 TMEM127 COX8A AGT DTYMK DEF8 DCAF10 MAP1LC3B EPS15 ABHD3 PAOX BRWD1 OSBPL2 RAC3 NELFB SPSB3 SIK3 EMG1 PANK4 CAP1 FRS3 DSTYK SNRPB2 GAPDH UBE2F GPI HAAO PRELID3B VAV2 MIMS1 SDC1 BET1L MFN2 ATP5F1D COX19 CUL7 RABEP2 ACSF3 IFT46 NOTCH1 IFRD2 ZDHHC24 DNMT3A ZNF141 TRAF2 ZC3H6 AIMP2 TIPE1 PDSS1 STK25 LIMD1 AIFM2 ZSWIM6 METTL25B SSNA1 TFAP4 P2RY8 TRMT61A ATP5PO TM7SF2 GLI4 NDUFA9 POLR2L MIDN PSMD8 AURKAIP1 ASPSCR1 SCNN1G SOX12 PSMG3 ZBTB21 NLRC4 ZNF764 AP5S1 DNLZ NOC4L LATS2 NDUFA6 ZNF593 PLIN3 UBAC1 HADHA MAGOH SCAP ADRM1 NFIC CCAR2 HEATR5A GPR155 SLC25A53 FEM1B RRP9 NDUFS6 CARMIL2 ZNF394 COX7C CHMP4B SRRD B3GALNT2 RCOR1 SLC25A22 SYNGR3 SNRPE UBOX5 TRPT1 IQCE FEM1A LOXHD1 TVP23B DUSP2 FOXJ3 ANGEL1 RNMT USP31 PCGF5 SLC1A5 CLPB HSPA6 CELSR3 TRAPPC12 GTPBP3 SLC12A4 DEF6 TBC1D14 CCDC78 GOLGA2 GATC ID2 UCKL1 NME3 KDM3B AAMP PDRG1 SNRPA MICOS10 DNASE1 GDI2 CYTH1 RABL6 AGO1 MRPL36 ZNF417 NEURL2 CHD9 CCDC127 MAPRE1 SOD2 CHKA E2F6 PIAS2 CNIH4 TIGD5 GFER FRAT2 ZBTB40 SRSF2 DNAJB2 SPECC1 DDX55 POLG NRSN2 MICOS10-NBL1 SLC8B1 ADNP ZDHHC23 RNF123 MTFR1L NDUFS7 OAZ1 CTDP1 GOLGA3 TCF3 APOBEC3C RAB17 DNAJC11 ATP6V0B REEP6 TBL3 MAFA HNRNPA1L2 PXMP2 VSIG10L PLK3 GOT1 SMPD4 API5 OVCA2 TACO1 MED23 PNPLA7 TSC2 CRIP1 MRPL20 ZNF33A
